Paper: PMC9153016 (part 2 of 4)
Source: Rummagene, which extracts columns of genes from supplementary tables. Genes are given as human symbols even where the study used another organism, and not in the table's order.

Column: advancesADV2020003949-suppl2.xlsx-Sheet1-Unnamed_6
Caption: Click here for additional data file
Genes (1654): AARSD1, AASDHPPT, ABCA12, ABCA7, ABCB9, ABCC5, ABCD4, ABHD3, ABLIM1, ABRAXAS2, ABTB1, ACADSB, ACADVL, ACAP1, ACAP2, ACAP3, ACOT9, ACSF2, ACSL4, ACTR2, ACTR3, ACTR6, ACVR2B, ACY3, ADA2, ADAM8, ADAMTS13, ADCK5, ADGRD1, ADGRL1, ADM2, ADM5, ADORA2A, AFF1, AFF2, AFF3, AFF4, AGAP4, AGAP6, AGAP9, AGER, AGGF1, AGL, AGO2, AGPAT5, AGTPBP1, AHDC1, AHR, AHRR, AIF1, AIFM2, AIM2, AKAP11, AKAP19, AKAP8L, ALDH2, ALDH3A2, ALDOC, ALG10B, ALKBH6, ALMS1, ALOX15, AMDHD2, AMH, AMN, ANAPC1, ANAPC2, ANK1, ANKDD1A, ANKRD12, ANKRD13B, ANKRD13D, ANKRD24, ANKRD33B, ANKRD44, ANKRD46, ANKRD49, ANKS3, ANKZF1, ANLN, ANO8, ANO9, AOPEP, AP1G1, AP1G2, AP3B1, AP5M1, AP5Z1, APAF1, APBA3, APBB3, APC2, API5, APOBEC3F, APOBEC3H, APOL2, ARB2A, ARFGAP1, ARHGAP11A, ARHGAP15, ARHGAP17, ARHGAP33, ARHGAP4, ARHGAP44, ARHGAP9, ARHGEF1, ARHGEF19, ARHGEF3, ARHGEF6, ARID2, ARL10, ARL15, ARL6IP1, ARMCX3, ARMCX6, ARMH1, ARRDC1, ARSA, ARVCF, ASIC3, ASPM, ASTN2, ASXL2, ATAD3B, ATF1, ATG16L2, ATL3, ATP13A1, ATP13A3, ATP7A, AUP1, AURKA, AZIN1, B4GALT5, BACH1, BACH2, BAG4, BAIAP2L1, BAX, BBC3, BCAT1, BCL3, BCL7C, BCR, BDP1, BET1, BICDL1, BIRC3, BLOC1S6, BLTP3B, BMP1, BORCS7, BPNT2, BRICD5, BRIP1, BRME1, BTN2A1, BTN2A2, BTN3A1, BTN3A2, BTN3A3, BUB1, BUB1B, C12orf57, C16orf54, C18orf54, C1RL, C1orf198, C1orf74, C21orf91, C2CD2L, C3orf62, C5orf22, CA11, CACNB1, CACNB3, CALCOCO1, CALML6, CAMK2D, CAND2, CAPN10, CAPZA1, CARD9, CARMIL2, CARNMT1, CATSPER2, CBFA2T3, CBLB, CBLL1, CBLN3, CBX5, CC2D1A, CC2D1B, CCDC106, CCDC117, CCDC141, CCDC150, CCDC159, CCDC17, CCDC28B, CCDC57, CCDC69, CCDC71L, CCDC78, CCDC85C, CCDC88B, CCHCR1, CCNB1, CCNL1, CCNL2, CCS, CCSAP, CD180, CD24, CD2AP, CD40, CD48, CD69, CD70, CD79B, CD86, CD99, CDC37L1, CDC40, CDC42BPB, CDC42BPG, CDC73, CDH24, CDK10, CDK11A, CDK12, CDK18, CDK5RAP3, CDKAL1, CDKN1A, CEL, CELF2, CELSR3, CENATAC, CEND1, CENPE, CENPI, CENPT, CEP131, CEP170B, CEP295, CEP41, CEP43, CEP70, CERK, CERKL, CERT1, CES3, CFAP44, CFAP58, CFAP97, CFL2, CHD2, CHI3L2, CHIC2, CHKB, CHLSN, CHML, CHTF18, CIAO3, CIPC, CKAP2, CKAP2L, CLASRP, CLBA1, CLCN2, CLCN6, CLDN15, CLEC17A, CLIC4, CLMB, CLSTN3, CMPK2, CNIH2, CNKSR1, CNOT1, CNOT4, CNOT6, CNOT6L, CNPY4, CNR2, CNST, COBLL1, COG5, COL11A2, COL4A3, COL4A4, COL7A1, COMMD7, COQ10A, CORO1C, CORO7, CPD, CPEB3, CPEB4, CPLX1, CPNE2, CPNE3, CPS1, CPSF1, CPSF2, CPT1B, CRABP2, CREB5, CRELD1, CRHBP, CRIM1, CRIP3, CRNKL1, CROCC, CRTC1, CRYBG3, CRYZ, CSAD, CSE1L, CSRNP1, CSTA, CTC1, CTDSPL2, CTNNAL1, CTPS2, CTSH, CTXN1, CUL2, CUL5, CUL9, CWF19L2, CXXC1, CYB5R2, CYB5R4, CYBB, CYP27B1, CYTH1, CYTH3, CYTIP, DAAM1, DAGLB, DBT, DCAF12, DCK, DCP2, DCTD, DDAH2, DDB2, DDI2, DDIT3, DDX11, DDX39B, DDX50, DDX51, DEAF1, DECR2, DEK, DENND11, DENND1C, DENND5A, DENND5B, DGAT2, DGKQ, DHFR2, DHX58, DIAPH2, DIP2C, DIPK1B, DLAT, DLG2, DLG4, DLGAP5, DLK2, DMAP1, DMKN, DMPK, DMTF1, DMXL2, DNAJC15, DNASE1L1, DNHD1, DNMBP, DOCK10, DOCK11, DOCK6, DOCK7, DPP7, DRC3, DSTYK, DTX4, DUSP1, DUSP10, DUSP2, DVL1, DVL3, DXO, DYRK3, DYRK4, E2F1, E4F1, EAF2, EBF1, ECE1, ECT2, EDRF1, EEA1, EEIG2, EFCAB12, EFCAB14, EFHC1, EFNB2, EGR1, EGR2, EHBP1L1, EIF1AX, EIF2AK4, EIF4A1, EIF4G3, ELF1, ELK3, ELK4, ELMO3, ELMOD3, EMB, EMC2, EME2, EML2, EML3, EML6, EMP3, ENDOD1, ENO2, ENO3, ENOSF1, ENPP3, ENTPD1, ENTR1, EPB41L5, EPHB4, EPM2A, EPM2AIP1, EPS8L2, ERAP2, ERCC6L, ERCC6L2, ERFE, ERMARD, ESCO2, ESD, ESF1, ESPNL, ESR2, ETS1, ETS2, ETV3, EVI2A, EVI2B, EXD3, EXOC5, EXOC6B, EXT1, EZH1, F2RL3, FAABTP, FAAH, FADD, FADS3, FAM107B, FAM111A, FAM117B, FAM149A, FAM193B, FAM194C, FAM199X, FAM20B, FAM217B, FAM229A, FAM234A, FAM50A, FAM91A1, FANCF, FASTKD2, FASTKD3, FBF1, FBXL18, FBXL3, FBXL4, FBXL6, FBXL8, FBXO28, FBXO30, FBXO43, FBXO44, FBXO8, FCGBP, FCGRT, FCSK, FEM1B, FFAR1, FGFR1, FGFR4, FGR, FHIP2A, FHIP2B, FHOD1, FHOD3, FKBP11, FKBP5, FLYWCH1, FN3K, FNDC3B, FNIP2, FOCAD, FOS, FOSB, FOXO1, FRY, FSD1L, FYCO1, FZD3, G2E3, G3BP1, GAA, GAB3, GAK, GAL3ST4, GALNS, GALNT12, GALNT2, GALT, GARIN1A, GASK1B, GDAP1, GFI1, GFI1B, GFM1, GGA1, GIGYF1, GINS1, GIPR, GLCCI1, GLI1, GMFB, GNA11, GNA13, GNAL, GNB4, GNL3L, GNPDA2, GNPTG, GOLGA1, GOLGA6L9, GOLGA8A, GOLGA8B, GPAM, GPC2, GPD1L, GPER1, GPR108, GPR137, GPR180, GPS2, GREB1, GRIN2C, GRINA, GRK3, GRK4, GRK5, GSDMB, GSN, GSTP1, GTF2A1, GTF2E1, GTPBP10, GTPBP2, HAGHL, HAP1, HASPIN, HAUS5, HAUS6, HCK, HCN3, HDAC10, HDAC6, HEATR1, HEATR5A, HELZ, HELZ2, HERC3, HES7, HEXD, HEXIM1, HEY2, HGS, HIC1, HIPK3, HK1, HLA-A, HLA-DMA, HLA-DQA1, HLA-DQB1, HLA-E, HLA-F, HMGCS1, HMMR, HOOK2, HOOK3, HOXB7, HPS4, HPS5, HRH2, HRK, HSBP1L1, HSD17B14, HSF4, HSP90AA1, HTR3A, HYAL3, HYCC2, IBTK, ICAM1, ICAM3, ICAM5, IDS, IDUA, IER2, IER5, IFFO1, IFI30, IFI44, IFITM2, IFT140, IKBKE, IKZF1, IKZF4, IL10RA, IL11RA, IL12RB1, IL18BP, IL23A, IL7R, ILDR2, ILRUN, INIP, INPP5E, INPPL1, INTS2, IPMK, IPO11, IPO7, IPO8, IQCN, IQGAP1, IQGAP2, IQSEC1, IRAK1BP1, IRAK2, IRF1, IRF9, ISG15, ISYNA1, ITGA10, ITGA7, ITGAL, ITGB1BP2, ITGB2, ITM2C, ITPR2, JADE3, JAG2, JAK3, JAM2, JMJD1C, JMJD7-PLA2G4B, JMY, JRKL, JSRP1, JUN, JUNB, KANTR, KAT6A, KAZALD1, KBTBD11, KBTBD6, KBTBD8, KCNAB2, KCNAB3, KCNIP2, KCNJ11, KCNJ14, KCNK12, KCNMB4, KCNN3, KCNN4, KCNQ5, KCP, KCTD11, KCTD13, KDM7A, KIAA0513, KIAA0930, KIAA1217, KIAA1549L, KICS2, KIF14, KIF18A, KIF1B, KIF20A, KIF20B, KIFBP, KIFC2, KIRREL2, KLF12, KLF13, KLHL11, KLHL14, KLHL17, KLHL22, KLHL3, KLHL5, KLHL8, KLHL9, KLK1, KLRC1, KMO, KMT2C, KMT5C, KNL1, KPNA2, KPNA3, KRAS, KREMEN2, LACTB2, LARGE2, LARP4, LBHD1, LCAT, LCLAT1, LCMT2, LCN12, LCORL, LDAH, LGALS8, LGALS9, LHPP, LILRA2, LILRB1, LIME1, LIMS2, LINGO3, LITAF, LIX1L, LMF2, LMNTD2, LMO4, LMTK3, LNPEP, LONRF1, LOX, LOXL2, LPAR2, LPCAT4, LRBA, LRCH4, LRPPRC, LRRC27, LRRC37A3, LRRC40, LRRC45, LRRC8B, LRRCC1, LRSAM1, LSM11, LTB4R, LTBP4, LY6G5B, LY6G5C, LYPLA1, LYRM7, LYSMD2, LYSMD3, LZTR1, LZTS3, MAB21L1, MACO1, MACROH2A1, MAG, MAGED1, MAGI3, MAN1B1, MAN2A2, MAN2C1, MANBA, MANEA, MAP2, MAP3K1, MAP3K10, MAP3K12, MAP3K14, MAP3K7CL, MAP3K8, MAP3K9, MAP4K1, MAP9, MAPK1, MAPK11, MAPK8IP2, MAPK8IP3, MAPKBP1, MARVELD1, MAST1, MBNL1, MBNL3, MBOAT7, MBTPS2, MCF2L, MCOLN1, MED13, MED17, MED21, MEF2B, MEF2C, MEGF11, MEIS1, MELTF, METRNL, METTL18, MFAP3, MFGE8, MGA, MGAT3, MGAT4A, MGAT4B, MGMT, MIB1, MIB2, MICA, MICAL1, MIER3, MIGA2, MINDY2, MINK1, MIS18BP1, MKLN1, MLH3, MLLT3, MME, MMP11, MOB1A, MOB3C, MOCS3, MOV10, MRE11, MRNIP, MROH1, MROH6, MRPL19, MRPS10, MRTFB, MSANTD4, MSH3, MSH5, MSMO1, MSR1, MSRA, MSS51, MST1, MT-ATP6, MT-CO1, MT-CO2, MT-CO3, MT-CYB, MT-ND1, MT-ND2, MT-ND4, MT-ND4L, MT-ND5, MT-ND6, MTA1, MTG1, MTLN, MTMR12, MTMR2, MTPN, MTREX, MUS81, MUTYH, MVD, MX2, MYH3, MYO15B, MYO19, MYO1C, MYO1E, MYO1G, MYO5A, MYO7B, MYT1, MZB1, NAA15, NAA30, NAA50, NADSYN1, NAGLU, NAPEPLD, NAPRT, NAPSA, NAT14, NAT9, NAXD, NBEAL1, NBEAL2, NBPF11, NBPF12, NBPF8, NBPF9, NCALD, NCAPG, NCF4, NCK2, NCOA2, NCOA7, NDOR1, NECAB3, NECTIN1, NEIL1, NEK2, NEK6, NEK8, NELL2, NF1, NFATC3, NFATC4, NFKB2, NFKBIA, NFKBID, NFKBIL1, NFKBIZ, NIBAN1, NIPSNAP2, NIPSNAP3A, NKAPD1, NKX6-3, NLN, NLRC5, NLRP1, NME3, NOL11, NOL3, NOL4, NOXA1, NPAS1, NPEPL1, NPIPA1, NPIPA5, NPIPB15, NPIPB4, NPIPB5, NPR2, NR3C1, NR4A1, NRN1, NSUN3, NT5C2, NUDT19, NUDT21, NUDT22, NUDT8, NUFIP2, NXN, NXT2, OAF, OBI1, OBSCN, ODC1, OGDHL, OGFRL1, OR13A1, ORAI2, OSBPL7, OSBPL8, OTUD1, P2RX1, P2RY11, P3H1, P4HTM, PABPC1L, PACS2, PACSIN3, PAK2, PAN2, PANK3, PAPLN, PAPOLA, PAPOLG, PAQR6, PAQR8, PARP10, PARP11, PARP12, PARP6, PARS2, PATJ, PATL2, PAXX, PBX4, PCBP4, PCDH9, PCDHGC3, PCGF2, PCNP, PCOLCE, PCSK4, PDCD4, PDE1B, PDE4B, PDE9A, PDIK1L, PDLIM5, PDP2, PDS5A, PDZD2, PEAK1, PECAM1, PEPD, PER1, PFKFB4, PGAP3, PGAP6, PGGHG, PHF1, PHF20, PHF3, PHF6, PHIP, PHKG2, PIANP, PICK1, PIDD1, PIGN, PIGQ, PIH1D1, PIK3CG, PILRB, PIM1, PIP4P1, PJA1, PKD1, PLAGL2, PLCB2, PLCD4, PLCG1, PLD2, PLD4, PLEKHA2, PLEKHA5, PLEKHB2, PLEKHF2, PLEKHG1, PLEKHG5, PLEKHH3, PLEKHM3, PLK1, PLK3, PLPBP, PLPPR2, PLXNA3, PLXND1, PM20D2, PMEPA1, PNKP, PNPLA2, PNPLA6, POFUT2, POLH, POLM, POLR3B, POMK, POMT1, POMT2, POT1, POU6F1, PPFIBP1, PPM1M, PPP1CB, PPP1R12C, PPP1R15A, PPP1R16A, PPP1R37, PPP1R3F, PPP2R1B, PPP2R3B, PPP2R3C, PPP2R5B, PRDX3, PRELID3A, PREPL, PREX1, PRKACB, PRKAR2A, PRKAR2B, PRKCB, PRKX, PROX1, PRR11, PRR14, PRRC1, PRRT1, PRSS53, PSMB8, PSMB9, PSMD5, PTAR1, PTBP3, PTGES3, PTK2, PTMS, PTOV1, PTP4A3, PTPRC, PTPRO, PUM2, PURA, PUS7L, PYGB, QNG1, QRICH2, QSER1, QTRT1, RAB10, RAB11FIP1, RAB24, RAB36, RAB8B, RABGAP1L, RABGGTA, RABGGTB, RABL3, RAC3, RAD21, RAD9A, RAP1B, RAPGEFL1, RARG, RARRES2, RASGRP1, RASL10A, RASL10B, RASSF1, RASSF6, RB1, RB1CC1, RBBP5, RBCK1, RBM12, RBM12B, RBM7, RBPJ, RBPMS, RC3H2, RCAN1, RCAN3, REC8, RECQL4, RECQL5, REL, RELB, RELL2, RELT, RESF1, REST, REV3L, RFNG, RFX2, RGL1, RGL2, RGS1, RGS16, RGS2, RGS20, RGS3, RHBDL1, RHEX, RHOH, RHOT2, RHPN1, RIF1, RIMOC1, RIMS2, RIMS3, RIN1, RIPOR1, RLF, RLIM, RMI1, RMND1, RND1, RNF141, RNF144B, RNF169, RNF215, ROCK2, RP2, RPF2, RPL36A, RPRD2, RRAS2, RSBN1, RSBN1L, RUMY1, RUMY2, RUMY4, RUNX1T1, RUSF1, RYR3, SACK1G, SALL2, SAMD4A, SAMSN1, SAMTOR, SAPCD1, SARDH, SARM1, SARS2, SBF2, SBNO1, SCAMP1, SCAMP4, SCAP, SCART1, SCNN1D, SCOC, SCRIB, SCRT1, SCX, SDF2L1, SDHC, SDHD, SDR39U1, SEC23A, SEH1L, SELENON, SELENOO, SELL, SERINC2, SERPINA9, SERPINI1, SESN1, SESN3, SETBP1, SFI1, SFXN5, SGK1, SGO2, SGPP2, SGSM2, SGSM3, SH2D5, SH3BP5, SH3GLB2, SHARPIN, SHOC2, SHOX2, SHPRH, SHROOM2, SIKE1, SIMC1, SIPA1, SIRT2, SIRT7, SKA2, SKI, SKIC2, SKIL, SKP2, SLC12A4, SLC12A9, SLC16A7, SLC17A9, SLC1A3, SLC23A1, SLC25A24, SLC25A34, SLC25A42, SLC25A45, SLC25A53, SLC26A2, SLC26A6, SLC27A3, SLC29A2, SLC2A11, SLC2A3, SLC2A6, SLC30A4, SLC30A9, SLC33A2, SLC35B4, SLC35D1, SLC36A4, SLC37A1, SLC38A2, SLC39A10, SLC4A2, SLC4A7, SLC5A3, SLC66A1, SLC66A3, SLC68A1, SLC75A1, SLC7A11, SLC8A1, SLC8B1, SLC9A3, SLC9A5, SLCO3A1, SLCO5A1, SLF2, SMAD1, SMAD5, SMAD6, SMC2, SMC4, SMG8, SMIM14, SMPD3, SNAI3, SNAPC3, SNAPC4, SNCB, SNED1, SNN, SNTA1, SNX10, SNX29, SNX30, SNX6, SOCS1, SOS1, SOX4, SOX9, SP1, SP4, SPAST, SPATA20, SPG7, SPIN4, SPIRE2, SPMIP1, SPMIP7, SPON2, SPPL2B, SPTLC2, SRCIN1, SREBF1, SRFBP1, ST3GAL6, ST8SIA4, STAG1, STAG2, STAM2, STARD10, STARD3, STK11IP, STK17A, STOM, STON1, STRBP, STX1A, STX4, STXBP1, STXBP2, STXBP6, SUB1, SULF2, SULT1A1, SUOX, SUSD3, SUV39H2, SUZ12, SV2A, SYNPO2, SYT17, SYTL1, TAF1C, TAL1, TARS3, TASOR2, TBC1D17, TBC1D2, TBC1D23, TBC1D31, TBC1D4, TBCEL, TBKBP1, TBL1XR1, TBX6, TCEA1, TCIRG1, TCL1A, TCTN1, TDRD7, TECPR1, TEPSIN, TESC, TFAM, TG, THBS3, THEM4, THEMIS2, TIAM2, TIPIN, TJP3, TLR6, TM7SF2, TMC6, TMC8, TMEM108, TMEM120B, TMEM123, TMEM131, TMEM14A, TMEM161A, TMEM167A, TMEM175, TMEM238, TMEM259, TMEM263, TMEM38A, TMEM44, TMEM63B, TMEM63C, TMEM79, TMEM9, TMEM94, TMOD3, TMPRSS15, TMX4, TNFAIP2, TNFRSF10B, TNFRSF21, TNFRSF25, TNIK, TNK2, TNKS, TNPO1, TNS3, TOMM70, TONSL, TOP1, TOP2A, TOX, TP53I13, TP53INP1, TP63, TP73, TPD52, TPRA1, TRABD, TRABD2A, TRAF1, TRAF4, TRAM2, TRAPPC14, TRIB2, TRIM16, TRIM23, TRIM46, TRIM9, TRMT1, TRMT1L, TRMT5, TRPC6, TRPS1, TRPT1, TRPV1, TRUB1, TSLIG3C, TSPAN13, TSPAN33, TSPAN4, TSPO, TSPOAP1, TSPYL2, TTC33, TTC39C, TTK, TTLL3, TTN, TTYH3, TUBB3, TUBGCP6, TWSG1, TXNDC9, TYK2, U2AF1, U2AF1L4, UAP1L1, UBA7, UBAP1L, UBN2, UBXN11, UBXN2B, UCN, UEVLD, UFL1, UGP2, UGT8, UHMK1, ULK3, USF3, USHBP1, USP20, USP34, USP37, USP38, USP53, UVSSA, VASH2, VBP1, VCL, VCPIP1, VEGFA, VEZF1, VIRMA, VPS35L, VPS45, VPS9D1, VRK2, WARS2, WASHC4, WDCP, WDFY1, WDR36, WDR59, WDR5B, WDR70, WDR89, WDR90, WHAMM, WHR1, WNK2, WNT10A, WRN, WSB1, WSB2, WWC3, XKR6, XPO4, XPR1, XRCC4, XRCC5, XRN1, XYLB, YIPF5, YJU2B, YTHDC2, YTHDF3, YWHAZ, ZBED8L, ZBTB17, ZBTB20, ZBTB37, ZBTB38, ZBTB41, ZBTB44, ZBTB48, ZC3H12A, ZC3H12D, ZCCHC10, ZCWPW1, ZDHHC11, ZDHHC21, ZFAND1, ZFC3H1, ZFP62, ZFP69B, ZFR, ZFYVE19, ZGPAT, ZHX1, ZKSCAN8, ZMIZ1, ZNF100, ZNF134, ZNF141, ZNF165, ZNF197, ZNF2, ZNF208, ZNF217, ZNF224, ZNF24, ZNF251, ZNF253, ZNF260, ZNF266, ZNF267, ZNF268, ZNF276, ZNF28, ZNF281, ZNF316, ZNF33A, ZNF347, ZNF41, ZNF417, ZNF43, ZNF432, ZNF441, ZNF446, ZNF480, ZNF486, ZNF497, ZNF513, ZNF525, ZNF526, ZNF550, ZNF555, ZNF572, ZNF585A, ZNF585B, ZNF589, ZNF595, ZNF605, ZNF616, ZNF619, ZNF627, ZNF629, ZNF644, ZNF669, ZNF670, ZNF678, ZNF681, ZNF692, ZNF700, ZNF718, ZNF770, ZNF776, ZNF777, ZNF780A, ZNF813, ZNF844, ZNF845, ZNF85, ZNF862, ZNF875, ZNF891, ZNF92, ZNF93, ZNG1F, ZNHIT2, ZNRF1, ZSWIM8

Column: advancesADV2020003949-suppl2.xlsx-Sheet1-Unnamed_10
Caption: Click here for additional data file
Genes (953): ABAT, ABCA2, ABCA7, ABCC5, ABCD1, ABI3, ABTB1, ACBD4, ACSF2, ACY3, ADAM28, ADAM8, ADAM9, ADAMTS13, ADAMTSL4, ADGRA2, ADGRL1, AEBP1, AFAP1, AGPAT4, AGRN, AHSA1, ALDH18A1, ALDH3A2, ALDOC, ALYREF, AMD1, ANK2, ANKDD1A, ANKRD24, ANKRD33B, ANO8, ANO9, AP1G2, AP5Z1, APBB3, APC2, APOBEC3F, APOBEC3H, APOL2, APOLD1, APOO, ARHGAP17, ARHGAP23, ARHGAP33, ARHGAP4, ARHGAP44, ARHGEF40, ARID5B, ARMH1, ARSA, ASF1A, ASIC3, ASPM, ATN1, ATOSB, ATP5MC1, ATP5MF, ATP5PB, ATP5PF, ATP8B1, ATP8B2, ATPSCKMT, AURKA, B3GNT9, BAG2, BAG4, BAIAP2L1, BANF1, BCCIP, BCL3, BDKRB2, BIRC3, BIRC5, BLMH, BLOC1S5, BLOC1S6, BMI1, BOLA3, BRIX1, BRME1, BTN2A2, BTN3A1, BTN3A2, BTN3A3, BUB1, BUB1B, C12orf57, C18orf54, C1QTNF6, C1RL, C3AR1, CACNA1A, CACYBP, CALCOCO1, CALML6, CAPG, CAPN2, CAPS, CBLN3, CBX7, CCDC117, CCDC124, CCDC141, CCDC159, CCDC167, CCDC17, CCDC80, CCDC85C, CCDC86, CCDC88B, CCDC9B, CCNA2, CCNB1, CCNB2, CCNL1, CCNL2, CCT4, CCT5, CCT6A, CCT7, CD247, CD40, CD48, CD6, CD72, CDC20, CDC25A, CDC42BPB, CDCA2, CDH24, CDK18, CDK2AP2, CDK5RAP3, CDKN3, CEACAM1, CELF2, CELSR3, CEMIP, CEMIP2, CENATAC, CEND1, CENPT, CENPW, CENPX, CEP170B, CERCAM, CES3, CFAP44, CFAP58, CHAC2, CHCHD2, CHCHD4, CHD2, CHKB, CHLSN, CHPF2, CHST12, CISD3, CKS2, CLBA1, CLCN6, CLCN7, CLIP3, CLSTN3, CNIH2, CNOT12, CNTNAP1, COA3, COA6, COL11A2, COL18A1, COL4A3, COL5A2, COL7A1, COMMD7, COQ3, COX7B, COXFA4, CPEB3, CPS1, CPT1B, CRABP2, CRIP3, CROCC, CRTC1, CSAD, CSE1L, CSRP1, CSTF3, CTC1, CTSB, CTSF, CTTN, CUL9, CWF19L2, CYB5R2, CYCS, CYFIP1, CYP39A1, DARS2, DCN, DCTPP1, DDAH2, DDR2, DENND11, DGAT2, DGKD, DGKQ, DHRS12, DHRS9, DHX58, DKK1, DLAT, DLGAP5, DLK2, DMPK, DMXL2, DNAH1, DNAJA1, DNAJC15, DNAJC8, DNHD1, DOCK10, DOK3, DPM3, DRG1, DSE, DTX3L, DTX4, DUSP1, DUSP10, DUSP7, DYRK3, EBNA1BP2, ECE1, ECE2, ECM1, EEF1AKMT1, EEF2KMT, EFCAB12, EFEMP1, EFEMP2, EGR1, EGR2, EHBP1L1, EIF1AX, EIF2B3, EIF4A1, EIF4E, ELK3, ELOB, EME2, EMILIN1, ENAH, ENG, ENO2, ENOPH1, EPS8L2, EPSTI1, ERAP2, ERCC6L, ESD, EVI5L, EXOSC3, F2RL3, FAAH, FABP5, FADS3, FAIM, FAM229A, FAM3C, FAM81A, FANCF, FARP1, FARSB, FASTKD2, FBLN1, FBXL4, FBXL8, FCER2, FCGRT, FCMR, FCRL1, FCRL3, FCRL5, FFAR1, FGD2, FHL2, FKBP10, FKBP4, FKBP9, FLCN, FLNC, FLYWCH1, FMN1, FN1, FN3K, FOCAD, FOLR2, FOS, FSTL1, GAA, GABBR1, GADD45GIP1, GAL3ST4, GALE, GALNT6, GALT, GARIN1A, GCLM, GEMIN5, GINS1, GIPR, GLRX2, GOLGA1, GOLGA8A, GOLGA8B, GPAM, GPC2, GPD1L, GPR135, GPT, GPX1, GREB1, GRIN2C, GRIP1, GRPEL1, GSDMB, GSN, GSTP1, GTF2H2C, GTF3A, H1-2, H2AC6, H2BC5, HDAC10, HDAC9, HELZ2, HES7, HEXD, HILPDA, HLA-DQA1, HLA-DQB1, HLA-E, HLA-F, HMBOX1, HMGB1, HMMR, HNRNPC, HOOK2, HSD17B14, HSF4, HSH2D, HSP90AA1, HSPB6, HSPD1, HSPE1, HSPH1, ICAM1, ICAM5, IDUA, IFFO1, IFI35, IFI44, IFI6, IFIT1, IFIT2, IFIT3, IGFBP6, IL11RA, IL12RB1, IL18BP, IL6ST, IL7R, ILF2, IPO11, IQCN, IQGAP2, IRF1, IRF7, IRF9, ISG15, ISOC1, ISYNA1, ITGA7, ITGB2, ITPR1, IZUMO4, JAG2, JMJD7-PLA2G4B, JPT2, JSRP1, KATNIP, KAZALD1, KBTBD6, KCNAB2, KCNAB3, KCNIP2, KCNJ11, KCNJ14, KCP, KIAA0513, KIAA0930, KIAA1217, KIF13A, KIF20A, KIFC2, KLHL17, KLHL22, KLHL3, KLHL9, KNOP1, KPNA2, KREMEN2, L3HYPDH, L3MBTL1, LAMA5, LAMB1, LAMTOR2, LARS2, LAT2, LBHD1, LDHA, LGALS1, LGALS3, LGALS3BP, LGALS8, LILRB1, LLGL2, LMNA, LMNTD2, LMO4, LMTK3, LOX, LOXL2, LPAR2, LRCH4, LRP1, LRP10, LRRC40, LRRC59, LRRC8B, LRRCC1, LSM2, LSM3, LTB4R, LTBP3, LTBP4, LY6G5B, LY6G5C, LYAR, LZTS3, MACF1, MAGOH, MALSU1, MAN2A2, MAN2B1, MANBA, MANEA, MAP3K10, MAP9, MAPK6, MAPK8IP2, MAPK8IP3, MAST1, MAST4, MCF2L, MCOLN1, MEGF6, MEIS1, MELTF, MFAP4, MFGE8, MIB2, MICAL1, MIPEP, MIS18A, MMP14, MOB3C, MOV10, MPEG1, MPHOSPH10, MRE11, MRM3, MRPL11, MRPL12, MRPL13, MRPL15, MRPL18, MRPL19, MRPL20, MRPL22, MRPL24, MRPL39, MRPL40, MRPL46, MRPL47, MRPL50, MRPL51, MRPS10, MRPS15, MRPS28, MRPS35, MRPS7, MRPS9, MRTO4, MSH5, MST1, MTHFR, MTLN, MVP, MXD3, MXRA8, MYCBP, MYH3, MYL5, MYLK, MYO15B, MYO1C, NAA15, NAA38, NAF1, NAGLU, NAV1, NBPF11, NBPF8, NCKAP1, NDUFA12, NDUFAB1, NDUFB3, NDUFB6, NDUFC1, NDUFS5, NDUFS6, NECTIN1, NEDD9, NEIL1, NEK2, NFATC4, NFIC, NFIX, NFKB2, NFKBID, NFKBIZ, NHP2, NIBAN1, NIBAN3, NID2, NLGN2, NLN, NLRC5, NLRP1, NME1, NOL10, NOL11, NOL3, NOL4, NOXA1, NPAS1, NPIPA5, NPIPB15, NPIPB5, NPM3, NPPA, NPR2, NR2C2AP, NRARP, NRBP2, NSL1, NUB1, NUDT22, NUP107, NUP35, NUP37, NUTF2, OAF, OAS1, OAS2, OAS3, OBSCN, OGT, OIP5, OLFML3, OR13A1, ORAI3, OSMR, OTUD1, PA2G4, PABPC1L, PACS2, PAK1IP1, PALLD, PAPLN, PAPSS2, PAQR6, PARP10, PARP12, PARP14, PARP3, PARP9, PARPBP, PATL2, PBX4, PBXIP1, PCBP1, PCBP4, PCDHGC3, PCED1B, PCOLCE, PCSK4, PDE1B, PDE5A, PEAK1, PFDN6, PFKFB4, PFN2, PGAP3, PGGHG, PHACTR1, PHB1, PHF1, PHF5A, PHLDA1, PICK1, PIGB, PIGG, PIK3C2B, PINX1, PITX1, PJA1, PKD1, PLCB2, PLD2, PLEKHA4, PLEKHG2, PLEKHG5, PLK1, PLPP3, PLPPR2, PLSCR1, PLXNA3, PLXNC1, PML, PNPLA2, PNPLA7, POLE3, POLR1B, POLR1G, POLR1H, POLR2I, POLR3K, PPAT, PPFIA3, PPIH, PPIL1, PPM1M, PPP1R15A, PPP2R5B, PRDX3, PRSS12, PRSS53, PSMA7, PSMB3, PSMB8, PSMB9, PSMD5, PTGES3, PTGS1, PTK2B, PTPN6, PTPRB, PTPRM, PXN, QDPR, QRICH2, QSOX2, RAB34, RABEPK, RAI14, RALA, RAN, RANBP1, RAPGEF1, RAPGEFL1, RARG, RASL10B, RBCK1, RBM14, RBPMS, RCC1, RCN3, RECK, RELB, RFC2, RFK, RGCC, RGL1, RGL2, RHBDF1, RHBDL1, RHPN1, RMI1, RND1, RNF122, RNF213, RNF215, RPF2, RPL26L1, RPL36A, RRAS, RRM2B, RUMY1, RUMY2, RUMY4, RUNX1T1, RUSF1, RUVBL1, RYR3, SACK1D, SALL2, SAMD4A, SAMD9, SAMD9L, SAMSN1, SAPCD1, SARDH, SARM1, SCART1, SCNN1D, SCRT1, SCX, SDHB, SDHC, SDHD, SEC31B, SELENOH, SERINC2, SERPINA9, SERPINB6, SERPINI1, SET, SFXN3, SGK1, SGO2, SGPP2, SGSM2, SGSM3, SH3BP2, SH3BP4, SHFL, SIKE1, SIMC1, SKP2, SLC16A1, SLC1A3, SLC23A1, SLC25A15, SLC25A53, SLC26A6, SLC27A1, SLC27A3, SLC2A11, SLC2A3, SLC2A5, SLC2A6, SLC30A4, SLC38A2, SLC66A1, SLC67A1, SLC9A3, SLC9A5, SLFN5, SLIRP, SMKR1, SMPD1, SMTN, SNED1, SNRPC, SNRPF, SNRPG, SNX10, SNX33, SOX4, SOX5, SOX9, SP110, SP140L, SPARC, SPATA20, SPEG, SPIN4, SPIRE2, SPMIP7, SPON2, SPRED2, SPTBN1, SRCIN1, SRM, ST3GAL1, STAT1, STAT2, STIP1, STK17A, STOML2, STON1, STXBP6, SUGT1, SULF2, SUOX, SUSD3, SUV39H2, SV2A, SYBU, SYTL1, TAGLN, TAP1, TAPT1, TARBP1, TBC1D17, TBC1D2, TBC1D30, TBL1XR1, TBX1, TCIRG1, TCP1, TCTN1, TECPR1, TEP1, TEPSIN, TERT, TG, TGFBR2, THBS3, THOC7, TIMM10, TIMM17A, TIMM21, TIMM8B, TIPIN, TJP1, TJP3, TMA7, TMC8, TMEM14A, TMEM175, TMEM229B, TMEM259, TMEM63C, TNFRSF14, TNFRSF21, TNFRSF25, TNS2, TOM1L2, TOMM22, TOMM5, TP63, TRAM2, TRAPPC2L, TRIAP1, TRIM38, TRIM47, TRIO, TRIP13, TRMT10A, TRMT10C, TRMT112, TRPM4, TRPV1, TRUB1, TSC1, TSFM, TSPAN4, TSPYL2, TTC1, TTLL3, TTN, TTYH3, TUBA1B, TUBA1C, TUBB, TUBB4B, TUBGCP6, TXN, TXNDC17, TXNIP, U2AF1L4, UBA7, UBAP1L, UBASH3B, UBE2N, UBE2V2, UBL4A, UBQLN2, UCN, ULK3, UQCR10, UQCRQ, UTP20, UTRN, UVSSA, VBP1, VCF2, VIT, VPS9D1, WDCP, WDR4, WDR89, WDR90, WDR97, WFS1, WSB1, WSB2, WWC3, XAF1, XRCC4, XRCC6, XYLB, YARS2, YBX1, YPEL3, YWHAE, ZBTB22, ZBTB4, ZBTB48, ZC3H15, ZCCHC10, ZCWPW1, ZDHHC21, ZFR, ZMAT1, ZNF160, ZNF224, ZNF251, ZNF26, ZNF266, ZNF274, ZNF276, ZNF331, ZNF419, ZNF513, ZNF558, ZNF605, ZNF608, ZNF619, ZNF703, ZNF83, ZNF830, ZNF844, ZNF862, ZNF875, ZNRD2, ZSWIM8

Column: advancesADV2020003949-suppl2.xlsx-Sheet1-Unnamed_11
Caption: Click here for additional data file
Genes (967): ABAT, ABCA2, ABCA7, ABCC5, ABCD1, ABI3, ABTB1, ACBD4, ACSF2, ACY3, ADAM28, ADAM8, ADAM9, ADAMTS13, ADAMTSL4, ADGRA2, ADGRL1, AEBP1, AFAP1, AGPAT4, AGRN, AHSA1, ALDH18A1, ALDH3A2, ALDOC, ALYREF, AMD1, ANK2, ANKDD1A, ANKRD24, ANKRD33B, ANO8, ANO9, AP1G2, AP5Z1, APBB3, APC2, APOBEC3F, APOBEC3H, APOL2, APOLD1, APOO, ARHGAP17, ARHGAP23, ARHGAP33, ARHGAP4, ARHGAP44, ARHGEF40, ARID5B, ARMH1, ARSA, ASF1A, ASIC3, ASPM, ATN1, ATOSB, ATP5MC1, ATP5MF, ATP5PB, ATP5PF, ATP8B1, ATP8B2, ATPSCKMT, AURKA, B3GNT9, BAG2, BAG4, BAIAP2L1, BANF1, BCCIP, BCL3, BDKRB2, BIRC3, BIRC5, BLMH, BLOC1S5, BLOC1S6, BMI1, BOLA3, BRIX1, BRME1, BTN2A2, BTN3A1, BTN3A2, BTN3A3, BUB1, BUB1B, C12orf57, C18orf54, C1QTNF6, C1RL, C3AR1, CACNA1A, CACYBP, CALCOCO1, CALML6, CAPG, CAPN2, CAPS, CBLN3, CBX7, CCDC117, CCDC124, CCDC141, CCDC159, CCDC167, CCDC17, CCDC80, CCDC85C, CCDC86, CCDC88B, CCDC9B, CCNA2, CCNB1, CCNB2, CCNL1, CCNL2, CCT4, CCT5, CCT6A, CCT7, CD247, CD40, CD48, CD6, CD72, CDC20, CDC25A, CDC42BPB, CDCA2, CDH24, CDK18, CDK2AP2, CDK5RAP3, CDKN3, CEACAM1, CELF2, CELSR3, CEMIP, CEMIP2, CENATAC, CEND1, CENPT, CENPW, CENPX, CEP170B, CERCAM, CES3, CFAP44, CFAP58, CHAC2, CHCHD2, CHCHD4, CHD2, CHKB, CHLSN, CHPF2, CHST12, CISD3, CKS2, CLBA1, CLCN6, CLCN7, CLIP3, CLSTN3, CNIH2, CNOT12, CNTNAP1, COA3, COA6, COL11A2, COL18A1, COL4A3, COL5A2, COL7A1, COMMD7, COQ3, COX7B, COXFA4, CPEB3, CPS1, CPT1B, CRABP2, CRIP3, CROCC, CRTC1, CSAD, CSE1L, CSRP1, CSTF3, CTC1, CTSB, CTSF, CTTN, CUL9, CWF19L2, CYB5R2, CYCS, CYFIP1, CYP39A1, DARS2, DCN, DCTPP1, DDAH2, DDR2, DENND11, DGAT2, DGKD, DGKQ, DHRS12, DHRS9, DHX58, DKK1, DLAT, DLGAP5, DLK2, DMPK, DMXL2, DNAH1, DNAJA1, DNAJC15, DNAJC8, DNHD1, DOCK10, DOK3, DPM3, DRG1, DSE, DTX3L, DTX4, DUSP1, DUSP10, DUSP7, DYRK3, EBNA1BP2, ECE1, ECE2, ECM1, EEF1AKMT1, EEF2KMT, EFCAB12, EFEMP1, EFEMP2, EGR1, EGR2, EHBP1L1, EIF1AX, EIF2B3, EIF4A1, EIF4E, ELK3, ELOB, EME2, EMILIN1, ENAH, ENG, ENO2, ENOPH1, EPS8L2, EPSTI1, ERAP2, ERCC6L, ESD, EVI5L, EXOSC3, F2RL3, FAAH, FABP5, FADS3, FAIM, FAM229A, FAM3C, FAM81A, FANCF, FARP1, FARSB, FASTKD2, FBLN1, FBXL4, FBXL8, FCER2, FCGRT, FCMR, FCRL1, FCRL3, FCRL5, FFAR1, FGD2, FHL2, FKBP10, FKBP4, FKBP9, FLCN, FLNC, FLYWCH1, FMN1, FN1, FN3K, FOCAD, FOLR2, FOS, FSTL1, GAA, GABBR1, GADD45GIP1, GAL3ST4, GALE, GALNT6, GALT, GARIN1A, GCLM, GEMIN5, GINS1, GIPR, GLRX2, GOLGA1, GOLGA8A, GOLGA8B, GPAM, GPC2, GPD1L, GPR135, GPT, GPX1, GREB1, GRIN2C, GRIP1, GRPEL1, GSDMB, GSN, GSTP1, GTF2H2C, GTF3A, H1-2, H2AC6, H2BC5, HDAC10, HDAC9, HELZ2, HES7, HEXD, HILPDA, HLA-DQA1, HLA-DQB1, HLA-E, HLA-F, HMBOX1, HMGB1, HMMR, HNRNPC, HOOK2, HSD17B14, HSF4, HSH2D, HSP90AA1, HSPB6, HSPD1, HSPE1, HSPH1, ICAM1, ICAM5, IDUA, IFFO1, IFI35, IFI44, IFI6, IFIT1, IFIT2, IFIT3, IGFBP6, IL11RA, IL12RB1, IL18BP, IL6ST, IL7R, ILF2, IPO11, IQCN, IQGAP2, IRF1, IRF7, IRF9, ISG15, ISOC1, ISYNA1, ITGA7, ITGB2, ITPR1, IZUMO4, JAG2, JMJD7-PLA2G4B, JPT2, JSRP1, KATNIP, KAZALD1, KBTBD6, KCNAB2, KCNAB3, KCNIP2, KCNJ11, KCNJ14, KCP, KIAA0513, KIAA0930, KIAA1217, KIF13A, KIF20A, KIFC2, KLHL17, KLHL22, KLHL3, KLHL9, KNOP1, KPNA2, KREMEN2, L3HYPDH, L3MBTL1, LAMA5, LAMB1, LAMTOR2, LARS2, LAT2, LBHD1, LDHA, LGALS1, LGALS3, LGALS3BP, LGALS8, LILRB1, LLGL2, LMNA, LMNTD2, LMO4, LMTK3, LOX, LOXL2, LPAR2, LRCH4, LRP1, LRP10, LRRC40, LRRC59, LRRC8B, LRRCC1, LSM2, LSM3, LTB4R, LTBP3, LTBP4, LY6G5B, LY6G5C, LYAR, LZTS3, MACF1, MAGOH, MALSU1, MAN2A2, MAN2B1, MANBA, MANEA, MAP3K10, MAP9, MAPK6, MAPK8IP2, MAPK8IP3, MAST1, MAST4, MCF2L, MCOLN1, MEGF6, MEIS1, MELTF, MFAP4, MFGE8, MIB2, MICAL1, MIPEP, MIS18A, MMP14, MOB3C, MOV10, MPEG1, MPHOSPH10, MRE11, MRM3, MRPL11, MRPL12, MRPL13, MRPL15, MRPL18, MRPL19, MRPL20, MRPL22, MRPL24, MRPL39, MRPL40, MRPL46, MRPL47, MRPL50, MRPL51, MRPS10, MRPS15, MRPS28, MRPS35, MRPS7, MRPS9, MRTO4, MSH5, MST1, MT-ATP6, MT-ATP8, MT-CO1, MT-CO2, MT-CO3, MT-CYB, MT-ND1, MT-ND2, MT-ND4, MT-ND4L, MT-ND5, MT-ND6, MTHFR, MTLN, MVP, MXD3, MXRA8, MYCBP, MYH3, MYL5, MYLK, MYO15B, MYO1C, NAA15, NAA38, NAF1, NAGLU, NAV1, NBPF11, NBPF8, NCKAP1, NDUFA12, NDUFAB1, NDUFB3, NDUFB6, NDUFC1, NDUFS5, NDUFS6, NECTIN1, NEDD9, NEIL1, NEK2, NFATC4, NFIC, NFIX, NFKB2, NFKBID, NFKBIZ, NHP2, NIBAN1, NIBAN3, NID2, NLGN2, NLN, NLRC5, NLRP1, NME1, NOL10, NOL11, NOL3, NOL4, NOXA1, NPAS1, NPEPL1, NPIPA5, NPIPB15, NPIPB5, NPM3, NPPA, NPR2, NR2C2AP, NRARP, NRBP2, NSL1, NUB1, NUDT22, NUP107, NUP35, NUP37, NUTF2, OAF, OAS1, OAS2, OAS3, OBSCN, OGT, OIP5, OLFML3, OR13A1, ORAI3, OSMR, OTUD1, PA2G4, PABPC1L, PACS2, PAK1IP1, PALLD, PAPLN, PAPSS2, PAQR6, PARP10, PARP12, PARP14, PARP3, PARP9, PARPBP, PATL2, PBX4, PBXIP1, PCBP1, PCBP4, PCDHGC3, PCED1B, PCOLCE, PCSK4, PDE1B, PDE5A, PEAK1, PFDN6, PFKFB4, PFN2, PGAP3, PGGHG, PHACTR1, PHB1, PHF1, PHF5A, PHLDA1, PICK1, PIGB, PIGG, PIK3C2B, PINX1, PITX1, PJA1, PKD1, PLCB2, PLD2, PLEKHA4, PLEKHG2, PLEKHG5, PLK1, PLPP3, PLPPR2, PLSCR1, PLXNA3, PLXNC1, PML, PNPLA2, PNPLA7, POLE3, POLR1B, POLR1G, POLR1H, POLR2I, POLR3K, PPAT, PPFIA3, PPIH, PPIL1, PPM1M, PPP1R15A, PPP2R5B, PRDX3, PRSS12, PRSS53, PSMA7, PSMB3, PSMB8, PSMB9, PSMD5, PTGES3, PTGS1, PTK2B, PTPN6, PTPRB, PTPRM, PXN, QDPR, QRICH2, QSOX2, RAB34, RABEPK, RAI14, RALA, RAN, RANBP1, RAPGEF1, RAPGEFL1, RARG, RASL10B, RBCK1, RBM14, RBPMS, RCC1, RCN3, RECK, RELB, RFC2, RFK, RGCC, RGL1, RGL2, RHBDF1, RHBDL1, RHPN1, RMI1, RND1, RNF122, RNF213, RNF215, RPF2, RPL26L1, RPL36A, RRAS, RRM2B, RUMY1, RUMY2, RUMY4, RUNX1T1, RUSF1, RUVBL1, RYR3, SACK1D, SALL2, SAMD4A, SAMD9, SAMD9L, SAMSN1, SAPCD1, SARDH, SARM1, SCART1, SCNN1D, SCRT1, SCX, SDHB, SDHC, SDHD, SEC31B, SELENOH, SERINC2, SERPINA9, SERPINB6, SERPINI1, SET, SFXN3, SGK1, SGO2, SGPP2, SGSM2, SGSM3, SH3BP2, SH3BP4, SHFL, SIKE1, SIMC1, SKP2, SLC16A1, SLC1A3, SLC23A1, SLC25A15, SLC25A53, SLC26A6, SLC27A1, SLC27A3, SLC2A11, SLC2A3, SLC2A5, SLC2A6, SLC30A4, SLC38A2, SLC66A1, SLC67A1, SLC9A3, SLC9A5, SLFN5, SLIRP, SMKR1, SMPD1, SMTN, SNED1, SNRPC, SNRPF, SNRPG, SNX10, SNX33, SOX4, SOX5, SOX9, SP110, SP140L, SPARC, SPATA20, SPEG, SPIN4, SPIRE2, SPMIP7, SPON2, SPRED2, SPTBN1, SRCIN1, SRM, ST3GAL1, STAT1, STAT2, STIP1, STK17A, STOML2, STON1, STXBP6, SUGT1, SULF2, SUOX, SUSD3, SUV39H2, SV2A, SYBU, SYTL1, TAGLN, TAP1, TAPT1, TARBP1, TBC1D17, TBC1D2, TBC1D30, TBL1XR1, TBX1, TCIRG1, TCP1, TCTN1, TECPR1, TEP1, TEPSIN, TERT, TG, TGFBR2, THBS3, THOC7, TIMM10, TIMM17A, TIMM21, TIMM8B, TIPIN, TJP1, TJP3, TMA7, TMC6, TMC8, TMEM14A, TMEM175, TMEM229B, TMEM259, TMEM63C, TNFRSF14, TNFRSF21, TNFRSF25, TNS2, TOM1L2, TOMM22, TOMM5, TP63, TRAM2, TRAPPC2L, TRIAP1, TRIM38, TRIM47, TRIO, TRIP13, TRMT10A, TRMT10C, TRMT112, TRPM4, TRPV1, TRUB1, TSC1, TSFM, TSPAN4, TSPYL2, TTC1, TTLL3, TTN, TTYH3, TUBA1B, TUBA1C, TUBB, TUBB4B, TUBGCP6, TXN, TXNDC17, TXNIP, U2AF1L4, UBA7, UBAP1L, UBASH3B, UBE2N, UBE2V2, UBL4A, UBQLN2, UCN, ULK3, UQCR10, UQCRQ, UTP20, UTRN, UVSSA, VBP1, VCF2, VIT, VPS9D1, WDCP, WDR4, WDR89, WDR90, WDR97, WFS1, WSB1, WSB2, WWC3, XAF1, XRCC4, XRCC6, XYLB, YARS2, YBX1, YPEL3, YWHAE, ZBTB22, ZBTB4, ZBTB48, ZC3H15, ZCCHC10, ZCWPW1, ZDHHC21, ZFR, ZMAT1, ZNF160, ZNF224, ZNF251, ZNF26, ZNF266, ZNF274, ZNF276, ZNF331, ZNF419, ZNF513, ZNF558, ZNF605, ZNF608, ZNF619, ZNF703, ZNF83, ZNF830, ZNF844, ZNF862, ZNF875, ZNRD2, ZSWIM8
